Paper: PMC5884644
Gene lists read by software from the paper's tables and supplementary files (Rummagene). Names were converted to human gene symbols, whatever the organism studied; row order is not kept.

Column: oncotarget-09-15512.nxml--Gene
Caption: In order to corroborate our previous findings about high H**1**  Genes with loadings greater than 0.5 (in absolute value) on the same factor on which H19 was found to have a loading of –0.85CDCP1CA3H19SLNTGFBILIFGPX3SCNN1BOCIAD2HK3SHCBP1
Genes (10): CA3 CDCP1 GPX3 HK3 LIF OCIAD2 SCNN1B SHCBP1 SLN TGFBI

Column: oncotarget-09-15512-s002.xlsx-Factor-Unnamed_0
Caption: in Table 1. Complete factor analysis results (in terms of loadings) are shown in **Supplementary Table 1**
Genes (69): ADAMTS15 ADAMTS4 ADGRL2 ADM ARL4C BCL3 CA3 CAMKV CAP2 CBLN4 CCNB1 CDCP1 CFAP90 CLSTN3 CPLX1 CPNE5 CXCL10 DIRAS1 FCGBP GABBR2 GABRG1 GPRC5A GPX3 GRID1 GRIK3 HDIP1 HK3 HOXA5 HOXB7 HOXC10 HOXC11 HOXD10 HS3ST2 ICOSLG IL17D IQGAP3 JAG1 KALRN KIF20A KIF4A LIF LRATD1 MTURN NOS2 NPTX1 NRIP3 OCIAD2 PABPC1L RAB15 RIMS4 SCNN1B SEMA6B SHCBP1 SLC17A6 SLN SMIM5 SNX22 SOCS3 SOX8 STC1 STC2 SYNPO2 TGFBI TKT TMSB4Y TOP2A TRPM8 UNC13A UNC5C
